Source: Rummagene, which extracts columns of genes from supplementary tables. Genes are given as human symbols even where the study used another organism, and not in the table's order.

Genes (37): HPSE, PTN, GATA1, ELN, PDE2A, ALOX12, LEP, IGFBP3, MTOR, EDN1, HTR7, CXCL1, S1PR3, BMP6, PTGS2, FGF2, GRP, PLEKHG5, PLCG1, NOS3, MCAM, CXCL12, PTP4A3, THBD, ITGA4, ATF2, TNN, ESAM, IL17A, CCBE1, NFATC3, PGF, HAS3, ID1, TEK, CSF2, SH2D2A
Column: v1.xml-Table_1-Gene_symbol

Genes (14): TSPAN7, ECSCR, ACKR1, LEPR, AQP1, PTN, ANGPT2, MMRN2, EDN1, RET, KDR, STC2, PRLR, ESAM
Column: v1.xml-Table_2-Microarray

Genes (6): MMRN2, PRLR, KDR, ANGPT2, ACKR1, AQP1
Column: v1.xml-Table_2-Unnamed_8

Paper: PMC5321582
